Paper: PMC11060037
Source: Rummagene, which extracts columns of genes from supplementary tables. Genes are given as human symbols even where the study used another organism, and not in the table's order.

Column: mmc2.xlsx-Figure_1-Descriptive_statistics_Figure_1_Average_-_SD
Genes (12): CCDC77, SPICE1, CCP110, C2CD3, CEP152, CEP63, TBC1D31, CEP290, CEP162, CEP295, CEP44, CEP97

Column: mmc2.xlsx-Figure_3-Descriptive_statistics_Figure_3C_Average_-_SD
Genes (6): SASS6, CPAP, CEP44, CEP135, PLK4, STIL

Column: mmc2.xlsx-Figure_S2-Descriptive_statistics_of_figure_S2A_Average_-_SD; mmc2.xlsx-Figure_S3-Descriptive_statistics_of_figure_S3A-H_Average_-_SD
Genes (16): CEP290, CEP44, CEP162, SPICE1, POC5, FAM161A, CEP152, TBC1D31, POC1B, CCDC77, CEP63, CEP164, CCP110, CEP97, C2CD3, CEP295

Column: mmc2.xlsx-Figure_S2-Descriptive_statistics_of_figure_S2B_C_Average_-_SD
Genes (17): POC1B, CEP164, POC5, CEP97, SFI1, CCP110, CEP295, C2CD3, SPICE1, TBC1D31, CEP290, CEP63, FAM161A, CEP162, CEP44, CEP152, CCDC77

Column: mmc2.xlsx-Figure_S8-Descriptive_statistics_of_figure_S8J_Average_-_SD
Genes (6): SFI1, CEP290, CCP110, CEP97, C2CD3, CEP162

Column: mmc3.pdf-43-Name
Genes (22): SPICE1, CEP63, POC1B, CCP110, POC5, CCDC77, CEP152, SFI1, CPAP, CEP97, FAM161A, TBC1D31, CEP135, CEP290, STIL, CEP162, PLK4, CEP295, C2CD3, SASS6, CEP164, CEP44
